Source: Rummagene, which extracts columns of genes from supplementary tables. Genes are given as human symbols even where the study used another organism, and not in the table's order.

Genes (5): CFAP92 PAPSS1 PNISR SPIN3 TVP23A
Column: 41598_2023_Article_48077.nxml--Top_differentially_upregulated_genes_and_ontology
Caption: controls (Fig. 1A,B). Six genes were significantly upregulated (pFDR < 0.05) in PAH subjects: CFAP9**2**  Differentially regulated genes and ontology: Group 1 pulmonary arterial hypertension vs. controlsSymbolCFAP92SNORA4TVP23ASPIN3PNISRPAPSS1

Paper: PMC10728171
